Paper: PMC10892904
Source: Rummagene, which extracts columns of genes from supplementary tables. Genes are given as human symbols even where the study used another organism, and not in the table's order.

Column: molecules-29-00802.nxml-Table_2-13C_NMR_CDCl3
Genes (9): C12orf57, C2, C3, C4A, C5, C6, C7, C9, SUPT20H
